Paper: PMC9441062
Source: Rummagene, which extracts columns of genes from supplementary tables. Genes are given as human symbols even where the study used another organism, and not in the table's order.

Column: 12967_2022_3593_MOESM1_ESM.docx-0-Supplementary_Table_S1_Novel_RET_partner_genes_in_NSCLC_identified_in_the_study_cohort_1
Caption: of specific RET fusion variants differs in baseline and acquired RET+ patients. We identified 4**1**  Additional file 1: Table S1. Novel RET partner genes in NSCLC identified in the study cohort. Table S2. Univariate and multivariate analysis using the refined cohort
Genes (17): FGF1, TNIP1, GOLGA5, RABEP2, VSTM4, SPECC1L, SGMS1, CAMK1D, NEURL1, AFF2, LRMDA, RASGEF1A, FXYD4, RIC1, CELF2, CDH23, RABEP1
